Paper: PMC11566621
Gene lists read by software from the paper's tables and supplementary files (Rummagene). Names were converted to human gene symbols, whatever the organism studied; row order is not kept.

Column: 13287_2024_4025_MOESM4_ESM.xlsx-Sheet1-Gene_ID
Genes (720): ABAT ABCA12 ABCA13 ABCC3 ABCG2 ABCG4 ABLIM1 ABLIM3 ACADL ACAP1 ACHE ACTA2 ACVR1C ACVR2B ACYP1 ADCY5 ADK ADM ADRA1B AFDN AFG2A AGAP2 AGER AGPAT5 AK5 AK7 ALDH1A1 AMOT ANK3 ANPEP AOC3 AOX1 APLN APOA1 APOBEC3B AQP1 ARHGEF26 ARRB2 ASPDH ASS1 ATG16L2 ATP1B1 ATP6V1E2 ATP7B ATRIP AURKA B3GALT2 B3GALT5 B3GAT2 B3GNT7 BAMBI BARD1 BCL2 BCL2L11 BIRC5 BLM BMP2 BMP6 BRCA1 BRCA2 BRIP1 BTG2 BUB1 BUB1B C1R C1S C3 C4BPB C5 CA5B CACNA1A CACNA1C CACNA2D2 CACYBP CAMK1G CAMKK1 CASP2 CBR3 CCL11 CCL20 CCL5 CCN2 CCNA1 CCNA2 CCNB1 CCNB2 CCNE2 CD14 CD1D CD36 CDC20 CDC25A CDC25B CDC25C CDC45 CDC6 CDC7 CDCA5 CDH2 CDH4 CDK1 CDK2 CDKN1A CDKN1B CDKN2B CDKN2C CENPS CENPX CFB CGNL1 CHAC1 CHAC2 CHEK1 CHRNA1 CHRNA5 CHRNA9 CKS1B CKS2 CLCA2 CLDN1 CLDN4 CMPK2 CNTF CNTN1 CNTNAP2 COL11A1 COL11A2 COL12A1 COL13A1 COL17A1 COL1A1 COL3A1 COL4A1 COL4A2 COL4A4 COL4A6 COL5A1 COL5A2 COL5A3 COL6A5 COLEC12 COQ2 COQ3 CORO1A CPT1B CREB3L4 CRYAB CRYL1 CSF2 CSF3 CTH CTNNBIP1 CTPS2 CTSC CUBN CXCL10 CXCL16 CXCL2 CXCL8 CYP1A1 CYP7B1 CYTH4 DAB2 DARS2 DBF4 DBH DCC DCHS1 DCK DCLRE1C DCN DCTPP1 DDIT3 DEPTOR DGKB DGKG DHFR DHRS11 DIAPH3 DIO2 DLG3 DLL4 DNA2 DNAH6 DNALI1 DNMT1 DOCK2 DPP4 DRD1 DSP DTX4 DTYMK DUSP1 DUSP2 DUT E2F1 E2F2 EDN2 EDNRA EGR2 ELN EME1 ENDOG ENOSF1 ENPEP ENPP1 EPAS1 EPB41L4B EPHA3 EPHA4 EPHA7 EPHB2 EPN3 ESPL1 ETV1 ETV4 EXO1 EXOSC2 EXOSC8 EXOSC9 EZH2 FAAP24 FABP4 FABP5 FANCA FANCB FANCC FANCD2 FANCE FANCG FANCI FANCL FBL FBXO2 FBXO43 FBXO5 FEN1 FES FGF2 FGF7 FGF9 FHL1 FKBP5 FLT4 FMOD FOLR3 FOSL1 FOXA2 FOXM1 FTH1 FTL FZD1 GABARAPL1 GABBR2 GABRQ GAD1 GADD45A GAL GALNT12 GALNT15 GALNT16 GALNT18 GAS1 GCH1 GDF15 GDF6 GHR GLDC GLS GMPR GNG11 GNG2 GNG4 GPAT2 GPAT3 GPC4 GPHN GREM1 GREM2 GRID1 GRID2 GRIN1 GRM4 GRPR GTSE1 GUCY1A2 H2AC17 H2AC6 H2AC7 H2AX H2AZ1 H2AZ2 H2BC12 H2BC4 H2BC9 H3C6 H3C8 H4C8 H4C9 HACD4 HADH HAT1 HCN2 HES6 HES7 HEY2 HHIP HIP1 HMGB1 HMMR HMOX1 HNRNPA1 HNRNPM HOGA1 HPGD HPRT1 HS3ST1 HS3ST5 HSD17B6 HSD17B7 HSD17B8 HSPA6 HTR2A HTR7 ICAM1 ICOSLG ID4 IFIH1 IFIT1 IGFBP3 IKBKB IL12A IL13RA2 IL17RE IL18R1 IL1A IL1B IL31RA IL32 IL36G IL4I1 IL6 IL7R INHBA INHBE INPP5D IP6K3 IQGAP2 IQGAP3 IRAG1 IRS2 ISY1-RAB43 ITGA1 ITGA11 ITGA2B ITGA6 ITPKA ITPR1 JAG2 JAM2 KCND2 KCNN4 KCNQ3 KHK KIF22 KIF23 KIF5C KLK1 KPNA2 KRT15 KRT34 KYNU L2HGDH LAMA1 LAMB3 LAT LIG1 LIN9 LIPE LMNB1 LMNB2 LOC102723996 LOC102724428 LPAR3 LRRC4 LSM2 LSM4 LSM5 LTBP1 MAD2L1 MAD2L2 MAF MAFA MAOB MAP1LC3C MAP2K6 MAP3K14 MBOAT1 MCHR1 MCM2 MCM3 MCM4 MCM5 MCM6 MCM7 ME3 MEF2C MGAT3 MGAT5 MMP1 MMP24 MMP3 MPP4 MPZ MRE11 MSH2 MSH6 MSR1 MUTYH MX1 MYB MYBL2 MYH15 MYLIP MYLK2 NCAM1 NCAM2 NDC1 NDST3 NECTIN1 NECTIN4 NEFH NEIL3 NGEF NGF NKD2 NKX3-1 NLRP3 NOG NPPB NPPC NR4A2 NR4A3 NRCAM NRP1 NSD2 NT5C1B-RDH14 NT5E NT5M NTN1 NTRK3 NTSR1 NUP107 NUP155 NUP205 NUP35 NUP37 NUP50 NUP85 NUPR1 OAS1 OAS2 OASL OLR1 OR7C1 ORC1 ORC6 P2RX5 PAICS PAK1 PAK3 PARP1 PARP2 PBX3 PCNA PCSK9 PDE1A PDE3A PDE3B PDE4B PDE7A PDSS1 PDXP PFAS PFKFB4 PGAM5 PIK3AP1 PIPOX PKIA PKMYT1 PKN3 PKP2 PLA2G4C PLAT PLAU PLB1 PLK1 PLK3 PLK4 PLXNA4 POLA1 POLA2 POLD1 POLD2 POLD3 POLE POLE2 POLR3G PPIH PPP1R15A PPP1R3B PPP2R3B PREX1 PRICKLE4 PRIM1 PRIM2 PRKAA2 PRKAR2B PRKCG PRPS2 PRSS3 PSD3 PTGER4 PTGES PTGES3 PTGS2 PTK2B PTPRB PTTG1 PXMP2 RAB27B RAD51 RAD51C RAD54B RAD54L RAD9B RAET1E RAMP1 RANBP1 RANGAP1 RAPGEF5 RASD1 RASGRP1 RASSF5 RBBP8 RBL1 RBMX RDH10 RDH16 RET REXO5 RFC2 RFC3 RFC4 RFC5 RGN RGS9 RIMS2 RIN1 RMI1 RMI2 RNASEH2A RNASEH2B ROR1 RORB RPA1 RPA3 RPL22L1 RPS6KA5 RRAGD RRM1 RRM2 RSAD2 RSPO3 RUNX2 SAP30 SCIN SDC2 SELE SEMA3A SEMA3F SEMA6A SEMA7A SERPIND1 SFRP1 SGCG SGK1 SGO1 SH3GL3 SHC2 SHMT1 SIK1 SIPA1 SIVA1 SLC19A1 SLC19A2 SLC19A3 SLC1A3 SLC22A2 SLC25A10 SLC25A5 SLC29A1 SLC2A5 SLC36A1 SLC37A4 SLC40A1 SLC4A4 SLC6A9 SLC7A5 SLC7A7 SLIT3 SMC1A SNAP25 SNRPA SNRPE SORBS1 SOX9 SPRY2 SPTLC3 SQSTM1 SRSF1 SRSF7 SSX2IP STAT1 STAT2 STEAP1 STMN1 STX1A STX1B STX3 SULT1E1 SUV39H1 SUV39H2 SVIP TACC3 TAX1BP1 TCOF1 TELO2 TFAP4 TFPI THBD THBS2 THOC1 THOC3 THOC6 TICAM2 TJP2 TK1 TLR3 TLR9 TMSB4Y TNF TNFAIP3 TNFRSF10C TNFRSF11A TNFRSF19 TNFRSF1B TNFRSF6B TNFSF15 TNNT2 TOP2A TOPBP1 TPM2 TRAF2 TREX1 TRIB3 TRPA1 TRPC3 TRPM2 TRPM6 TTF2 TTI1 TTK TUBA1B TUBB3 TUBB4B TYMP TYMS UAP1L1 UBE2C UBE2S UBE2T UCN ULBP1 UNC5B URAD USP1 VCAM1 VNN1 VSIR VTN VWF WIF1 WNT3 WNT4 XRCC1 XRCC2 XRCC3 XYLT1 ZNF100 ZNF273 ZNF300 ZNF43 ZNF492 ZNF519 ZNF530 ZNF551 ZNF556 ZNF620 ZNF665 ZNF680 ZNF684 ZNF714 ZNF718 ZNF726 ZNF730 ZNF792 ZNF85 ZNF853 ZNF90

Column: 13287_2024_4025_MOESM4_ESM.xlsx-Sheet1-Gene_name
Genes (719): ABAT ABCA12 ABCA13 ABCC3 ABCG2 ABCG4 ABLIM1 ABLIM3 ACADL ACAP1 ACHE ACTA2 ACVR1C ACVR2B ACYP1 ADCY5 ADK ADM ADRA1B AFDN AFG2A AGAP2 AGER AGPAT5 AK5 AK7 ALDH1A1 AMOT ANK3 ANPEP AOC3 AOX1 APLN APOA1 APOBEC3B AQP1 ARHGEF26 ARRB2 ASPDH ASS1 ATG16L2 ATP1B1 ATP6V1E2 ATP7B ATRIP AURKA B3GALT2 B3GALT5 B3GAT2 B3GNT7 BAMBI BARD1 BCL2 BCL2L11 BIRC5 BLM BMP2 BMP6 BRCA1 BRCA2 BRIP1 BTG2 BUB1 BUB1B C1R C1S C3 C4BPB C5 CA5B CACNA1A CACNA1C CACNA2D2 CACYBP CAMK1G CAMKK1 CASP2 CBR3 CCL11 CCL20 CCL5 CCN2 CCNA1 CCNA2 CCNB1 CCNB2 CCNE2 CD14 CD1D CD36 CDC20 CDC25A CDC25B CDC25C CDC45 CDC6 CDC7 CDCA5 CDH2 CDH4 CDK1 CDK2 CDKN1A CDKN1B CDKN2B CDKN2C CENPS CENPX CFB CGNL1 CHAC1 CHAC2 CHEK1 CHRNA1 CHRNA5 CHRNA9 CKS1B CKS2 CLCA2 CLDN1 CLDN4 CMPK2 CNTF CNTN1 CNTNAP2 COL11A1 COL11A2 COL12A1 COL13A1 COL17A1 COL1A1 COL3A1 COL4A1 COL4A2 COL4A4 COL4A6 COL5A1 COL5A2 COL5A3 COL6A5 COLEC12 COQ2 COQ3 CORO1A CPT1B CREB3L4 CRYAB CRYL1 CSF2 CSF3 CTH CTNNBIP1 CTPS2 CTSC CUBN CXCL10 CXCL16 CXCL2 CXCL8 CYP1A1 CYP7B1 CYTH4 DAB2 DARS2 DBF4 DBH DCC DCHS1 DCK DCLRE1C DCN DCTPP1 DDIT3 DEPTOR DGKB DGKG DHFR DHRS11 DIAPH3 DIO2 DLG3 DLL4 DNA2 DNAH6 DNALI1 DNMT1 DOCK2 DPP4 DRD1 DSP DTX4 DTYMK DUSP1 DUSP2 DUT E2F1 E2F2 EDN2 EDNRA EGR2 ELN EME1 ENDOG ENOSF1 ENPEP ENPP1 EPAS1 EPB41L4B EPHA3 EPHA4 EPHA7 EPHB2 EPN3 ESPL1 ETV1 ETV4 EXO1 EXOSC2 EXOSC8 EXOSC9 EZH2 FAAP24 FABP4 FABP5 FANCA FANCB FANCC FANCD2 FANCE FANCG FANCI FANCL FBL FBXO2 FBXO43 FBXO5 FEN1 FES FGF2 FGF7 FGF9 FHL1 FKBP5 FLT4 FMOD FOLR3 FOSL1 FOXA2 FOXM1 FTH1 FTL FZD1 GABARAPL1 GABBR2 GABRQ GAD1 GADD45A GAL GALNT12 GALNT15 GALNT16 GALNT18 GAS1 GCH1 GDF15 GDF6 GHR GLDC GLS GMPR GNG11 GNG2 GNG4 GPAT2 GPAT3 GPC4 GPHN GREM1 GREM2 GRID1 GRID2 GRIN1 GRM4 GRPR GTSE1 GUCY1A2 H2AC17 H2AC6 H2AC7 H2AX H2AZ1 H2AZ2 H2BC12 H2BC4 H2BC9 H3C6 H3C8 H4C8 H4C9 HACD4 HADH HAT1 HCN2 HES6 HES7 HEY2 HHIP HIP1 HMGB1 HMMR HMOX1 HNRNPA1 HNRNPM HOGA1 HPGD HPRT1 HS3ST1 HS3ST5 HSD17B6 HSD17B7 HSD17B8 HSPA6 HTR2A HTR7 ICAM1 ICOSLG ID4 IFIH1 IFIT1 IGFBP3 IKBKB IL12A IL13RA2 IL17RE IL18R1 IL1A IL1B IL31RA IL32 IL36G IL4I1 IL6 IL7R INHBA INHBE INPP5D IP6K3 IQGAP2 IQGAP3 IRAG1 IRS2 ISY1-RAB43 ITGA1 ITGA11 ITGA2B ITGA6 ITPKA ITPR1 JAG2 JAM2 KCND2 KCNN4 KCNQ3 KHK KIF22 KIF23 KIF5C KLK1 KPNA2 KRT15 KRT34 KYNU L2HGDH LAMA1 LAMB3 LAT LIG1 LIN9 LIPE LMNB1 LMNB2 LPAR3 LRRC4 LSM2 LSM4 LSM5 LTBP1 MAD2L1 MAD2L2 MAF MAFA MAOB MAP1LC3C MAP2K6 MAP3K14 MBOAT1 MCHR1 MCM2 MCM3 MCM4 MCM5 MCM6 MCM7 ME3 MEF2C MGAT3 MGAT5 MMP1 MMP24 MMP3 MPP4 MPZ MRE11 MSH2 MSH6 MSR1 MUTYH MX1 MYB MYBL2 MYH15 MYLIP MYLK2 NCAM1 NCAM2 NDC1 NDST3 NECTIN1 NECTIN4 NEFH NEIL3 NGEF NGF NKD2 NKX3-1 NLRP3 NOG NPPB NPPC NR4A2 NR4A3 NRCAM NRP1 NSD2 NT5C1B-RDH14 NT5E NT5M NTN1 NTRK3 NTSR1 NUP107 NUP155 NUP205 NUP35 NUP37 NUP50 NUP85 NUPR1 OAS1 OAS2 OASL OLR1 OR7C1 ORC1 ORC6 P2RX5 PAICS PAK1 PAK3 PARP1 PARP2 PBX3 PCNA PCSK9 PDE1A PDE3A PDE3B PDE4B PDE7A PDSS1 PDXP PFAS PFKFB4 PGAM5 PIK3AP1 PIPOX PKIA PKMYT1 PKN3 PKP2 PLA2G4C PLAT PLAU PLB1 PLK1 PLK3 PLK4 PLXNA4 POLA1 POLA2 POLD1 POLD2 POLD3 POLE POLE2 POLR3G PPIH PPP1R15A PPP1R3B PPP2R3B PREX1 PRICKLE4 PRIM1 PRIM2 PRKAA2 PRKAR2B PRKCG PRPS2 PRSS3 PSD3 PTGER4 PTGES PTGES3 PTGS2 PTK2B PTPRB PTTG1 PXMP2 RAB27B RAD51 RAD51C RAD54B RAD54L RAD9B RAET1E RAMP1 RANBP1 RANGAP1 RAPGEF5 RASD1 RASGRP1 RASSF5 RBBP8 RBL1 RBMX RDH10 RDH16 RET REXO5 RFC2 RFC3 RFC4 RFC5 RGN RGS9 RIMS2 RIN1 RMI1 RMI2 RNASEH2A RNASEH2B ROR1 RORB RPA1 RPA3 RPL22L1 RPS6KA5 RRAGD RRM1 RRM2 RSAD2 RSPO3 RUNX2 SAP30 SCIN SDC2 SELE SEMA3A SEMA3F SEMA6A SEMA7A SERPIND1 SFRP1 SGCG SGK1 SGO1 SH3GL3 SHC2 SHMT1 SIK1 SIPA1 SIVA1 SLC19A1 SLC19A2 SLC19A3 SLC1A3 SLC22A2 SLC25A10 SLC25A5 SLC29A1 SLC2A5 SLC36A1 SLC37A4 SLC40A1 SLC4A4 SLC6A9 SLC7A5 SLC7A7 SLIT3 SMC1A SNAP25 SNRPA SNRPE SOD2 SORBS1 SOX9 SPRY2 SPTLC3 SQSTM1 SRSF1 SRSF7 SSX2IP STAT1 STAT2 STEAP1 STMN1 STX1A STX1B STX3 SULT1E1 SUV39H1 SUV39H2 SVIP TACC3 TAX1BP1 TCOF1 TELO2 TFAP4 TFPI THBD THBS2 THOC1 THOC3 THOC6 TICAM2 TJP2 TK1 TLR3 TLR9 TMSB4Y TNF TNFAIP3 TNFRSF10C TNFRSF11A TNFRSF19 TNFRSF1B TNFRSF6B TNFSF15 TNNT2 TOP2A TOPBP1 TPM2 TRAF2 TREX1 TRIB3 TRPA1 TRPC3 TRPM2 TRPM6 TTF2 TTI1 TTK TUBA1B TUBB3 TUBB4B TYMP TYMS UAP1L1 UBE2C UBE2S UBE2T UCN ULBP1 UNC5B URAD USP1 VCAM1 VNN1 VSIR VTN VWF WIF1 WNT3 WNT4 XRCC1 XRCC2 XRCC3 XYLT1 ZNF100 ZNF273 ZNF300 ZNF43 ZNF492 ZNF519 ZNF530 ZNF551 ZNF556 ZNF620 ZNF665 ZNF680 ZNF684 ZNF714 ZNF718 ZNF726 ZNF730 ZNF792 ZNF85 ZNF853 ZNF90
